Gene lists read by software from the paper's tables and supplementary files (Rummagene). Names were converted to human gene symbols, whatever the organism studied; row order is not kept.

Genes (11): COL11A1, COMP, EPYC, GJB2, GRM4, MMP1, MMP11, NEK2, PLAC1, S100P, UBE2C
Column: Table2.xlsx-Sheet1-Gene_Symbol

Paper: PMC12819273
